Paper: PMC11055877
Source: Rummagene, which extracts columns of genes from supplementary tables. Genes are given as human symbols even where the study used another organism, and not in the table's order.

Column: 41467_2024_47680_MOESM1_ESM.pdf-1-Primer_name
Genes (7): WNT3, WNT5A, WNT4, WNT8A, POU5F1, SOX2, HMBS

Column: 41467_2024_47680_MOESM6_ESM.xlsx-Fig_4b-Unnamed_1; 41467_2024_47680_MOESM6_ESM.xlsx-Suppl_Fig_5c-Unnamed_1
Genes (9): WNT11, WNT10A, WNT7B, E2F1, WNT3, E2F4, WNT4, WNT10B, WNT7A

Column: 41467_2024_47680_MOESM6_ESM.xlsx-Fig_4c-Unnamed_1; 41467_2024_47680_MOESM6_ESM.xlsx-Suppl_Fig_5d-Unnamed_1; 41467_2024_47680_MOESM6_ESM.xlsx-Suppl_Fig_5e-Unnamed_1; 41467_2024_47680_MOESM6_ESM.xlsx-Suppl_Fig_5h-Unnamed_1; 41467_2024_47680_MOESM6_ESM.xlsx-Suppl_Fig_5i-Unnamed_1; and 2 more
Genes (10): RBL2, WNT11, WNT10A, WNT3, WNT4, WNT7B, WNT10B, RB1, RBL1, WNT7A

Column: 41467_2024_47680_MOESM6_ESM.xlsx-Fig_6d-Unnamed_1
Genes (12): FZD4, FZD1, FZD6, FZD8, FZD2, FZD10, FZD5, FZD7, FZD3, LRP5, LRP6, FZD9

Column: 41467_2024_47680_MOESM6_ESM.xlsx-Suppl_Fig_1a-Unnamed_1
Genes (5): CD24, PROM1, CXCR4, ABCG2, CD44

Column: 41467_2024_47680_MOESM6_ESM.xlsx-Suppl_Fig_4e-Unnamed_1; 41467_2024_47680_MOESM6_ESM.xlsx-Suppl_Fig_4f-Unnamed_1
Genes (8): E2F3, E2F4, E2F5, E2F2, E2F7, E2F6, E2F8, E2F1

Column: 41467_2024_47680_MOESM6_ESM.xlsx-Suppl_Fig_4k-Unnamed_1
Genes (7): MSI2, NES, POU5F1, SOX2, SOX4, MEIS1, YAP1

Column: 41467_2024_47680_MOESM6_ESM.xlsx-Suppl_Fig_7a-Unnamed_1; 41467_2024_47680_MOESM6_ESM.xlsx-Suppl_Fig_7b-Unnamed_1
Genes (7): FGF1, EGF, FGFR2, FGFR1, FGF2, VEGFA, EGFR
